Paper: PMC10572515
Gene lists read by software from the paper's tables and supplementary files (Rummagene). Names were converted to human gene symbols, whatever the organism studied; row order is not kept.

Column: diagnostics-13-03092.nxml--CTA_Name
Caption: gene, Val694Met and Gly727Asp in the PIWIL2 gene, and Gly241Trp in the MAGEA4 gene. **Table 3**  Functionally significant missense mutations in 14 out of 32 selected CTA genes detected in the ovarian tumor samples (TCGA: 13 samples; ICGC: 7 samples; GENIE: 3 samples). The ‘+’ sign in the ‘Conserved Region’ column means that the mutation is located in the conserved region of the proteinACRBPCCT4KDM5BMAGEA1MAGEA4PIWIL1PIWIL2PRAMESPA17
Genes (14): PIWIL4 KDM5B SSX4 ACRBP CT45A1 CCT4 MAGEC1 BAGE MAGEA10 PRAME AKAP3 PIWIL1 PIWIL2 MAGEA9

Column: diagnostics-13-03092.nxml--Genes
Genes (18): ACRBP KDM5B PIWIL4 PIWIL1 MAGEA4 CCT4 GAGE4 PRAME BAGE PIWIL2 MAGEA3 MAGEA10 SPA17 AKAP3 MAGEA1 MAGEC1 MAGEA9 SSX4

Column: diagnostics-13-03092.nxml--Gene
Genes (9): SPA17 MAGEA4 PIWIL2 CCT4 ACRBP MAGEA1 PIWIL1 KDM5B PRAME
